Paper: PMC12507593
Source: Rummagene, which extracts columns of genes from supplementary tables. Genes are given as human symbols even where the study used another organism, and not in the table's order.

Column: DataSheet1.docx-1-Table_S2_Vasculogenic_Mimicry-related_Genes_List_1
Genes (30): AKT1, ALDH1A1, BCAR3, BSG, CD44, CDH5, CGB5, EPHA2, FOXC2, HIF1A, IL6, LAMC2, MMP14, MMP2, MTOR, NFKB1, PIK3CA, PLAU, PRKCA, PROM1, SEMA4D, SNAI1, SNAI2, STAT3, TGFB1, TWIST1, VEGFA, WNT5A, XAF1, ZEB1

Column: DataSheet1.docx-2-Table_S3_Immune_Checkpoint_Genes_List_1
Genes (79): ADORA2A, BTLA, BTN2A1, BTN2A2, BTN3A1, BTNL3, BTNL9, CD160, CD209, CD226, CD27, CD274, CD276, CD28, CD40, CD40LG, CD47, CD70, CD80, CD86, CD96, CEACAM1, CTLA4, HAVCR2, HLA-A, HLA-B, HLA-C, HLA-DMA, HLA-DMB, HLA-DOA, HLA-DOB, HLA-DPA1, HLA-DPB1, HLA-DQA1, HLA-DQB1, HLA-DRA, HLA-DRB1, HLA-DRB3, HLA-DRB4, HLA-DRB5, HLA-E, HLA-F, HLA-G, ICOS, ICOSLG, IDO1, KIR2DL1, KIR2DL2, KIR2DL3, KIR2DL4, KIR2DL5A, KIR2DL5B, KIR2DS1, KIR2DS2, KIR2DS3, KIR2DS4, KIR2DS5, KIR3DL1, KIR3DL2, KIR3DL3, KIR3DS1, LAG3, LGALS9, PDCD1, PDCD1LG2, PVR, SIRPA, TDO2, TIGIT, TNFRSF14, TNFRSF18, TNFRSF4, TNFRSF9, TNFSF14, TNFSF18, TNFSF4, TNFSF9, VSIR, VTCN1

Column: DataSheet1.docx-4-Table_S5_qRT-PCR_Primer
Genes (15): ADH1B, CXCL13, CXCL9, FOXJ1, FPR1, MMP14, MMP2, RARRES1, SNAI1, SNAI2, SST, TSPAN8, TWIST1, WNT11, ZEB1

Column: DataSheet1.docx-5-Table_S6_The_Complete_Gene_List_for_Model_Construction
Genes (260): ACSL1, ADAM12, ADAMTS10, ADAMTS2, ADAMTSL1, ADH1B, ADRA2A, ALDH1A2, ALDH1A3, ALOX5AP, AOAH, AOC3, AQP1, ASPN, BCHE, BGN, BMP4, BNC1, C1QTNF3, C5AR1, C5orf46, CACNA1G, CALB2, CAPSL, CCDC80, CD14, CD163, CD36, CD93, CH25H, CHSY3, CILP, CILP2, CLIC3, CMTM3, COL11A1, COL16A1, COL1A1, COL3A1, COL5A1, COL5A2, COL8A1, COL8A2, COLEC11, COLEC12, COMP, CPA3, CRISPLD2, CSF1R, CTHRC1, CXCL12, CXCL13, CXCL14, CXCL9, CYP26B1, CYTH3, CYTH4, DAB2, DACT3, DDIT4L, DDR2, DES, DKK2, DOCK11, DPT, DSE, DUSP1, EDNRA, EGR2, ELN, EMCN, EMP1, ENOX1, ENPP1, EPB41L3, EPHB2, EPYC, F13A1, FAM20C, FAM81B, FAP, FBLN1, FBLN2, FBLN5, FBN1, FCGR2A, FERMT2, FGF7, FLNC, FMO2, FN1, FOSB, FOXJ1, FPR1, FRMD6, FSTL1, FSTL3, FZD1, GADD45B, GAL3ST4, GALNT10, GAS1, GEM, GFPT2, GFRA1, GJB2, GLIPR1, GLT8D2, GPC1, GPR34, GPX3, GREM1, HBEGF, HOXA5, HSD17B6, HSPB7, IGFBP4, IGLON5, INHBA, ITGA5, ITGBL1, JAM2, KIF26B, KLF10, KLF2, KLF6, LAIR1, LAMA4, LAPTM5, LATS2, LHFPL2, LOX, LRP1, LRRC15, LRRC17, LRRN4, LSAMP, LUM, LZTS1, MAF, MAFB, MATN3, MEGF10, MEIS3, MEOX2, MFAP2, MFAP4, MFAP5, MMP13, MMP14, MMP19, MMP2, MORN5, MOXD1, MS4A4A, MS4A7, MSR1, MXRA8, NBL1, NGFR, NKX3-2, NR4A3, NT5E, NTM, NUAK1, OGN, OLFML2B, OLFML3, OLR1, OMD, OSM, OSR2, OVGP1, P4HA3, PALLD, PCDH12, PDPN, PHLDB2, PLAUR, PLK2, PMP22, PODN, POSTN, PRG4, PROCR, PRRX1, PTGER3, PTGIR, PTGIS, PTPRD, PXDN, RAI14, RARRES1, RARRES2, RASSF2, RCAN1, RGS16, RGS2, RGS4, ROPN1L, RSPH1, RUNX1, SCG2, SCGB1D2, SCT, SDK1, SEMA3D, SERPINF1, SFRP2, SH3PXD2A, SH3PXD2B, SIRPA, SLC12A8, SLC2A3, SLC2A5, SLC7A7, SLCO2A1, SLCO2B1, SLIT2, SLIT3, SNAI1, SNAI2, SORCS2, SPARC, SPDEF, SPMIP6, SPOCK1, SST, STAB1, STARD8, SVEP1, SYDE1, TEKT2, TGFB3, TGFBI, TGFBR2, THBD, THBS2, THY1, TIMP3, TMEM119, TMEM45A, TNFAIP6, TNFSF4, TSPAN8, TUBB2A, TUBB6, TWIST1, UNC5B, VAT1L, VCAN, VEGFC, VGLL3, VSIG4, WNT11, ZCCHC24, ZEB1, ZEB2, ZFHX4, ZFP36
